Paper: PMC11078738
Gene lists read by software from the paper's tables and supplementary files (Rummagene). Names were converted to human gene symbols, whatever the organism studied; row order is not kept.

Column: 41380_2023_2311_MOESM3_ESM.docx-0-Gene_Symbol
Genes (33): HIPK2, SSTR4, MAP4, PAQR6, CTNNA3, NR4A1, FGF1, PTP4A2, MBP, ARHGAP11A, KIF1C, TP53INP2, BCAS1, MOBP, GAB2, ZEB2, DYNC1LI2, SH3PXD2A, ANKRD40, TMEFF1, ACTA2, LPAR1, ABCA12, TRAK2, NPAS4, MTURN, KIF5B, CDK6, PKP4, PAIP2B, SYNDIG1L, SEPTIN4, CHRNA3

Column: 41380_2023_2311_MOESM5_ESM.xlsx-Supp_tab4_npas4_cor_17305genes-Unnamed_1
Genes (63): DNAJB1, ZCCHC2, PPP1R15A, JUNB, FOS, TRIB1, CILP2, SERTAD1, NPAS4, LONRF1, DUSP2, DUSP5, ANGEL2, ANKRD37, ENPEP, ADAM19, ARL4D, RFT1, GMNC, PFKFB3, EGR2, DDX27, ATP8B1, SPATA2L, FOSB, SPTY2D1, DCUN1D3, PTGS2, DNAJB5, IER5, ARSJ, ALG3, VEGFA, STK40, PHLDB2, C4orf54, INTS14, ETV3, NR4A2, VPS37B, SLC25A25, ARC, CCN1, NRARP, NR4A1, ZNF331, ADAMTSL5, MXD1, SEC24D, EXOSC8, GPR3, IFRD1, NFKBID, NUP37, NR4A3, ZNF551, IER2, EGR1, ACER2, SPRY2, DUSP6, EGR4, RGS2

Column: 41380_2023_2311_MOESM6_ESM.docx-0-Gene_name
Genes (35): ZNF232, DCBLD2, CCDC112, RNF41, RSF1, PPARD, DIP2C, MOB1A, ZNF24, HACL2, PDHX, RAB5A, ZNF84, TPD52L2, CX3CL1, PLAAT1, GNAS, WDR27, LMBR1, SRFBP1, ARG2, RALGAPA2, NDRG4, USP14, ARPC2, PFDN1, PSMB2, ARHGAP12, OSCP1, DUS2, SPN, ZNF343, GRIK2, DENND10, LYRM2
